Paper: PMC13561894
Gene lists read by software from the paper's tables and supplementary files (Rummagene). Names were converted to human gene symbols, whatever the organism studied; row order is not kept.

Column: v1.xml-TABLE_1-Gene
Genes (17): ABCA3, AKAP13, DSP, KNL1, MUC5B, NPRL3, PARN, PCSK6, PKN2, RTEL1, SFTPA1, SFTPC, SLC6A6, SPDL1, STMN3, TERT, TOLLIP
